Paper: PMC12111140
Gene lists read by software from the paper's tables and supplementary files (Rummagene). Names were converted to human gene symbols, whatever the organism studied; row order is not kept.

Column: genes-16-00547.nxml-Table_1-Gene
Genes (12): FGFR3, NEB, TSC2, EVC, MMP21, PEX1, FGF8, PTEN, CHD7, PTPN11, FBN1, COL1A2
